Gene lists read by software from the paper's tables and supplementary files (Rummagene). Names were converted to human gene symbols, whatever the organism studied; row order is not kept.

Genes (392): TMPRSS11F, OR7C1, FGFR2, OR5H6, HNRNPF, CHD4, OGDHL, MAN1A2, OR51T1, CYP11B2, ZSCAN1, FSHR, PHAF1, TMC5, TLN2, OR4K2, ACVR1, IL31RA, PNCK, YAF2, DCP1B, PKN1, PPWD1, DHX35, ABI1, U2AF1, ZFP36L2, RBM39, NF1, ZCCHC17, PTPRF, MBNL3, LSG1, ZRANB3, PRKD1, FGG, MUC7, GTF2I, HRAS, ALPK2, KEL, OR10H2, PIK3CA, TCP11L2, MMP3, SLC1A3, EGFR, MANBA, PLCE1, ZNF471, HTR2A, BMP2K, AMY2B, CCR5, MET, DEFB129, CYP1A2, UNC5D, CASP8, PCDHB8, OR52M1, TG, CCND1, MYCN, ADNP, FIGNL1, TTN, FGFR3, CUX1, MED23, CRNN, ABCA5, JAG1, RSBN1L, FHOD1, RB1, KHK, KRAS, USP33, SLC24A3, MPO, ARHGAP35, PSMG4, ZYX, CHRNB3, PIK3R1, MYH11, EFHC1, SLC6A13, SLC38A5, H3C2, MYB, ZNF485, TBX3, STK11, SELP, PPM1D, F10, FYB1, ZNF626, TEX55, NXPH1, RPP38, IQCF2, REG1B, KIF5C, AKT1, AQP12A, ZNF274, SETMAR, OR5J2, RIT1, SPEN, BAP1, ZFP42, NOVA1, ARSB, CA3, CIITA, MAP4K5, JUN, ARSH, ALKBH6, PRKCQ, RALGAPA2, FAT1, OR51F2, OR5B21, ZNF432, PER2, ZNF620, EHBP1L1, TXNDC8, OR10T2, ZAP70, ZNF320, BDP1, MYH3, SETD2, CAP2, ATP6V1B1, FBXW7, MAP3K1, SGK1, GCSAM, PTEN, MDH1, LRRC66, ARHGEF1, EIF2S2, CDC27, SLC44A3, SPOP, ITGAX, ASXL3, MAX, FUBP1, TTLL9, METAP1, DHX9, TYW1, ISLR2, HS6ST1, OR5H14, ATG7, DHTKD1, FLRT2, PON1, PKD2L2, DIS3L2, PHIP, SETD7, MECOM, KLF5, MALT1, CDKN1B, AP4E1, FAM13A, NCOR1, DNMT1, GALNT13, DIAPH1, ATM, PCDHGA12, ADGRL4, TARBP1, THBS2, CDH1, ZNF648, HCN1, CRABP2, MME, USP2, CCDC6, CLEC4C, MED12, BCL6, NFE2L2, ZNF367, NEXMIF, AGO3, ANK3, TTLL7, OR8H2, CASP10, MAP4K4, TMEM185A, DNER, ERICH5, TRIM7, L3MBTL4, KIF11, PYHIN1, ISX, TTK, SH3PXD2A, TMEM108, TFDP1, PPP2R5C, SLC16A2, STAG2, ENPP7, GNPTAB, METTL14, ZNF48, MICAL2, LTF, MDGA2, CCDC121, TAP1, SPOCK3, CDH11, ZNF442, IFNA10, POLR3C, PSMC4, SAMD3, STC1, BMP7, NUMB, APP, FGA, KEAP1, PIK3R2, GUSB, SOX17, SEPTIN10, APC, OR4M1, IL1RAP, MTOR, ACAP1, ZZZ3, TP53, PDE1C, VAV1, PAPOLG, KCNK15, ERBB2, TRIM32, NRAS, CTCF, FOXA1, ZMYND8, ZNF836, PCDHGA2, KCND3, FUT8, CTNNB1, ESR1, UNC5B, NLRP13, SORCS1, DIABLO, ASXL2, CDH2, ANKRD52, PPP2R1A, RGS6, KBTBD3, GPC5, ZFHX3, TTC38, SLC4A5, CRLF3, PBX2, CHN2, EP300, RBMXL1, ZNF257, CXCR2, SF3B1, SMARCA4, RAB40A, ING1, SON, ZSCAN18, PLCZ1, MYH9, KMT2C, BCOR, ZNF286A, POLM, ZNF644, NBPF1, UQCRFS1, PCDHGA11, ARID5B, KCNS2, ARID1A, MARF1, GATA3, INPPL1, PBRM1, C8orf34, IL7R, ERBB3, STX2, CDK14, LIN9, KMT2A, RBM10, GPN1, ZBBX, GALNT10, MSH5, FCSK, RRAS2, GATAD2A, OLFML2A, MORC4, RRP15, ARHGAP30, ZNF268, POU3F4, NXPE3, ELOC, SOS1, COL3A1, CCDC120, ARHGEF11, CUL4B, VHL, RHEB, ZNRF3, BRSK1, TPX2, DEPDC1B, SACS, DDX11, FCN1, EDC4, HARS1, OR51S1, CBFB, NIPA2, BRAF, PI4KB, CDKN2A, CSNK1G1, DICER1, PPP1R7, SEC24C, KLF11, ZNF674, MAP2K1, POLE, MAP2K4, ZFX, SERPINB13, HBB, GGA2, TBL1XR1, MB21D2, ACKR1, RUNX1, KLHL8, BMS1, ZNF81, KDM5C, SLC12A1, SFRP4, CNTN5, TPP2, ATP2A1, CLCN5, RANBP6, MKRN3, ZSWIM5, ANKRD28, NOP14, UBE2QL1
Column: srep26483-s2.xls-S-table4-Unnamed_1
Caption: Supplementary Dataset

Genes (109): FXR2, IDH1, PTPN11, EGFR, CASC3, BAP1, KIT, AKT1, MAD1L1, DSEL, MYH11, PTPRF, DICER1, ERBB4, FAS, KLF5, MARF1, FGFR2, ACTB, TLR3, ERBB3, IPO13, PBRM1, KRAS, NFE2L2, CHIT1, MYO5A, FOLH1, ZAP70, TP53, KDM6A, PRKG1, PIK3CA, DHX9, CES1, FGFR3, KEAP1, ERBB2, MAPK1, MET, FCN1, SEC24C, GGA2, COL4A1, ARHGAP35, B2M, IDUA, RB1, APC, DDX3X, RIMBP2, GTF2I, FSHR, HRAS, F10, MST1, NOTCH1, PLK1, ITGB1, EEF1B2, INPPL1, FGG, ELF3, PPP3CA, PARG, SPOP, BRAF, MME, CHEK2, TOP2A, IL2RB, RAF1, CUL1, CSNK1G1, KMT2C, MAP2K1, EPHA5, PAPOLG, PIK3R1, SF1, FUBP1, LTF, PPP2R1A, ESR1, APP, USP33, CTNNB1, SDHA, CDKN2A, TTN, ITGAX, RAC1, NR1H2, COL18A1, MASP1, CSNK2A1, ALB, PTEN, FASN, STK11, RXRA, GNAS, HBG2, CRISP2, SMAD4, RHOA, NRAS, VHL, HNF1A
Column: srep26483-s2.xls-S-Table7-Supplementary_Table_7_Comparison_between_candidates_indetified_by_filter1_and_filter2
Caption: Supplementary Dataset

Genes (139): PBRM1, ITGB1, HBG2, IL7R, MET, TLR4, IL2RB, FXR2, GK2, DUSP22, RB1, PLK1, HNF1A, FAS, SEC24C, KLF5, HRAS, APP, EGFR, NOTCH1, TTN, ACTB, POLG, FOLH1, NECTIN1, MST1, GNAS, ADH7, RPE65, PLG, MAP2K4, PIK3CA, FUBP1, EEF1B2, MYO5A, FASN, CDH1, ESR1, FLG, MYH11, FGFR2, USP33, SMAD4, SIGLEC7, B2M, PTPRF, IDH1, ZAP70, DICER1, PPP3CA, MAX, PRKG1, FSHR, GCKR, PYGM, RAC1, CDKN2A, NR1H2, SF1, NFE2L2, TLR3, FCN1, CSNK1G1, SPOP, C3, CHEK2, SDHA, ELF3, NRAS, CSNK2A1, KMT2C, MME, KDM6A, KIT, EPHA5, MPO, CRISP2, CES1, RHOA, KRAS, PAPOLG, PIK3R1, TYK2, CUL1, PTEN, CTNNB1, INPPL1, STAT1, DSEL, RARG, ITGAV, RXRA, HGF, ALB, BAP1, PTPRC, AKT1, CASP8, MAD1L1, BRAF, IPO13, ERBB3, TUSC3, FGG, F10, BIRC5, PARG, MARF1, GTF2I, STK11, MAP2K1, COL18A1, PPP2R1A, GGA2, CHIT1, DDX3X, FGFR3, MASP1, KEAP1, CASC3, MAPK1, RAF1, ERBB4, PTPN11, GUCA1C, LTF, ERBB2, TOP2A, COL4A1, IDUA, DHX9, CPS1, TP53, ITGAX, ARHGAP35, APAF1, RBBP7, VHL, CAPN2
Column: srep26483-s2.xls-S-table8-Unnamed_1
Caption: Supplementary Dataset

Paper: PMC4880911 (part 2 of 2)
